Paper: PMC8791709
Source: Rummagene, which extracts columns of genes from supplementary tables. Genes are given as human symbols even where the study used another organism, and not in the table's order.

Column: ECAM2022-1019289.nxml--ID
Caption: The 10 key targets, TNF, PTGS2, IL6, IL1β, NR**3**  Docking parametersXTNFA1A51A4A11A6A3PTGS2IL6IL1βNR3C1CASP3TP53PGRRENNOS2
Genes (10): TP53, NOS2, TNF, PTGS2, IL1B, IL6, REN, PGR, NR3C1, CASP3

Column: ECAM2022-1019289.nxml--Target
Caption: The 10 key targets, TNF, PTGS2, IL6, IL1β, NR**3**  Docking parametersXTNFA1A51A4A11A6A3PTGS2IL6IL1βNR3C1CASP3TP53PGRRENNOS2
Genes (11): NR3C1, REN, IL6, NOS2, TNF, PGR, IL1A, PTGS2, TWF1, CASP3, TP53
